Gene lists read by software from the paper's tables and supplementary files (Rummagene). Names were converted to human gene symbols, whatever the organism studied; row order is not kept.

Genes (61): ABCG8, ABO, ANKRD11, APOE, ATXN2, BACH2, BRWD1, BTNL2, CARMIL1, CD247, CDSN, CELSR2, CHMP1A, CSDC2, D2HGDH, DXO, EMSY, F5, FES, FGF5, FGFR2, FTO, GLI2, GUCY1A1, HLA-B, HLA-DMA, HLA-DPA1, HLA-DQA1, HLA-DQA2, HLA-DQB1, HLA-DQB2, HLA-DRB1, HNF1A, HSD17B12, IL18R1, IL33, IL33R, IL4R, IRF1, LDLR, LPA, MFHAS1, MYO9B, NFKBIL1, NOS3, PHOSPHO1, PPT2, PSG1, RALY, RORA, RSBN1, SLC19A2, SMAD3, STAT6, SWAP70, TAP2, TCEA2, TCF7L2, TNFSF8, TP53, TSLP
Column: 43588_2023_453_MOESM9_ESM.xlsx-Sheet1-Unnamed_2
Caption: capture interactions of weakened or over-active immunity with other biological systems (see Supplementary Data **6**)  GWAS Catalog overlaps and pathway analysis results based on genome-wide associations with embedding dimensions

Paper: PMC10766526
